Paper: PMC6600049
Gene lists read by software from the paper's tables and supplementary files (Rummagene). Names were converted to human gene symbols, whatever the organism studied; row order is not kept.

Column: cee-0009-0057.nxml--Hemisphere_to_CAS
Caption: in online supplementary Table S1. The demographics of the P-group are summarized in Table **3**  Demographics of patients with new cerebral microbleedslocationLFRPRFLOROLTRM
Genes (5): CALR, LTA, LTF, AMACR, BLOC1S3
